Gene lists read by software from the paper's tables and supplementary files (Rummagene). Names were converted to human gene symbols, whatever the organism studied; row order is not kept.

Genes (10): ATRIP, ALG8, ORC1, CFDP1, TANGO6, MED18, CCT6A, CINP, PWP2, METTL1
Column: fonc-11-617289.nxml--ID
Caption: CDMs were significantly associated with OS through the univariate Cox regression analysis ( Supplementary **Table 1**)  Ten Cancer Dependency Maps (CDMs) significantly associated with overall survival in the TCGA-STAD ProjectALG8ATRIPCCT6ACFDP1CINPMED18METTL1ORC1PWP2TANGO6

Genes (19): MCM3, ATRIP, FEN1, ALG8, CINP, CHAF1A, CCNH, TANGO6, ORC1, COPS2, CFDP1, KIF11, PWP2, CCT6A, DCTN2, ACTR10, MCM2, METTL1, MED18
Column: Table_1.docx-0-ID
Caption: hub CDMs were significantly associated with OS through the univariate Cox regression analysis ( **Supplementary Table 1**)  Candidate CDMs significantly associated with the OS of gastric cancer patients  Click here for additional data file

Paper: PMC7959733
